Source: Rummagene, which extracts columns of genes from supplementary tables. Genes are given as human symbols even where the study used another organism, and not in the table's order.

Genes (200): PLEC NAT1 OAT BSCL2 BZW2 IMPA1 TK1 POR CTNNA1 ARFIP1 SNAP23 GPD1L SIRT2 ACADSB APEH SORBS1 SDCBP KPNA2 TGM2 BAIAP2 LTA4H BROX SFN VASN HSPA2 GLDC SLC25A4 MCCC1 ACTR6 SCPEP1 SNX2 GM2A RSU1 PKM ELMOD2 CPM TMEM38B HIP1R H1-0 RRM2 ATP6V1D STAU1 TRAFD1 NXF1 TECR NAPA EZR RMND1 PDPR CLU GRB2 UCHL3 IDH1 CRELD2 PSAP ASAH1 PNP ALDH6A1 GCAT LMCD1 PC HSP90B1 SCFD1 NEU1 ACO1 HIBADH PGD STK4 TOP2A HEATR5A VPS26A CTSB PLTP NOSIP ARID3B HSPA1B NSUN6 PPP6C PCYOX1 EHD4 AP2A1 CPNE3 DLD G6PD GNL2 GYS1 TUBB3 GLA VCL CLPTM1 PLD3 IDI1 HDAC1 LSS UNC45A BHMT LIMA1 AKR1A1 FDFT1 RETSAT SCYL2 SMTN HSPA5 IFI30 PCMT1 TERF2 OSBPL8 LPCAT3 PLA2G15 NUSAP1 FSCN1 ACSF2 MYO1E CALR GCDH ALDOC ATP6AP1 ALDOA ATP1B3 GOLM2 DYNC1H1 CCS HSDL1 ALDH2 ATP1A1 STAT1 MYH9 PLIN3 PEG10 ABAT IQGAP1 CDC37 JUP ECE1 CPT1A UBE2S PI4KA P4HB IMPDH2 PPAT EIF4A3 DNAJB1 ACSL3 SBDS GOT1 KDM2A H1-10 DLST SERPINB9 EHD1 FLNB LMNA RPS6KA1 CORO1A HECTD3 GET3 ATP6V1A AHCYL1 BSG GOLGB1 ACOT7 NDUFV1 PBXIP1 NHERF1 GALM PIP4K2C CHLSN CYB5R1 DNAJC1 STOM PREPL NCEH1 DCXR TKT UQCRC2 OSBPL9 PI4K2A ASPH OSTF1 CHMP5 BPNT1 EPPK1 SLC16A3 STAT3 NUBPL MIA3 STXBP1 HADHA AAMP EPB41L5 ATP6V0A1 PRKACA FLYWCH2 ALAD GCA HSDL2 RECQL CDCA2 NANS TPI1
Column: 41467_2025_62934_MOESM3_ESM.xlsx-Supplementary_Data_1-Unnamed_1

Genes (197): PDXK KPNA4 EIF3D SCAMP2 ALB LOC102724159 PITPNA BZW1 HNRNPR CSRP1 NUP35 TPD52 CAB39 HEBP1 PSMD12 PLPBP PAICS DHX30 TFAM PSME4 MNAT1 AHCTF1 SLC25A5 ERP29 ISOC1 SLC4A7 NPTN SRSF1 TBCE FTH1 PACSIN2 BRAT1 DAZAP1 ASCC2 RNF2 NUDT4B KRR1 GAPVD1 TSFM HEATR3 LRRC59 PSMA7 PIR KAT7 NMT1 PTGR1 LBR OSBPL2 CLGN CSRP2 MRPL10 LMNB2 PAIP1 NFKB2 PUM1 ARHGAP1 SMYD5 RBM28 TPM3 GALK1 CRYZ TALDO1 TSG101 ERGIC1 TACC3 FAM91A1 PGM2 UBQLN4 KPNB1 HAX1 ITCH SUGP1 ATP6V0D1 MGLL VBP1 CPT2 TRMT2A STRN3 PSME2 YBX1 TUBB AKAP13 SAE1 VAMP3 ACTR1A TIA1 PFAS SAR1B CTPS1 UBA2 TRIP13 VMP1 ALDH3A2 SOD2 XPO1 NADK2 XRCC6 MARCKS SCD ARG2 AP1B1 ECHDC1 SDF4 MAOB CDCA8 EIF2B1 ERLIN2 POLD3 XPO7 PSMD5 DNAJC9 RFC2 PAIP2 NUP62 AATF AP1G1 SRSF9 CDIPT GTF2E1 GOLT1B APMAP UBXN6 UBR3 RPP30 PIK3R4 VPS16 GIPC1 TUT1 SARS1 GLO1 VPS35 PCBP1 LZTFL1 SLC30A7 SDF2 ATL3 UTP20 GNL1 CCN2 CS LAMP2 UCHL5 NACC1 TOLLIP GNA11 TUBA1C CHTOP CSK ATP6V1H ABCD3 DHTKD1 PPP6R3 SRPK2 RPL21 EMC2 PPP2R1B PACSIN3 DSP PA2G4 KIF22 PTPN11 SCARB2 NRBP1 DFFA HSD17B12 BCLAF1 NEDD4 L2HGDH ESYT1 SMC1A ST6GAL1 NUP205 GTF2B MACROH2A2 FLOT2 PALS2 PSMF1 RTF2 YARS1 CNOT11 UCHL1 GFAP ESYT2 SEC16A DBT RBM42 QPRT ESS2 GAN OS9 TUFM POGLUT2 EIF5B TRRAP POLDIP2 MYH14 ATP1B1
Column: 41467_2025_62934_MOESM4_ESM.xlsx-Supplementary_Data_2-Supplementary_Data_2_Set_of_proteins_at_the_different_sections_of_the_Venn_Diagramm

Genes (230): NNT VPS13A POLR1B IPO5 GNB1 IDH2 SLC33A1 FAM114A1 SLC38A3 XPO5 PPP1CA G3BP2 ACTR3 RPLP0 AADAC ACTN4 GLOD4 UFL1 NUDC LACTB2 COPA CDH2 AFDN AARS1 SQLE ADD1 MTTP POLR2E CTSD SUMF2 PTER CCNK SLC38A2 AKR7A2 ANXA11 KLC4 MYG1 ECI2 EIF4G1 NOLC1 EPHX2 TMEM161A RPS6 RANGAP1 TLN1 GEMIN5 ACAA2 SULT2A1 CAP2 MAGED2 POLR1A PRKAR2A PDCD6IP FAM114A2 SMC3 MGME1 SMAP1 MAP4K4 MON2 EXOSC9 EEF1G AGK SF3A1 ARL3 SUCLG1 ACOX1 ABCF2 TSPAN8 RPL18 HACL1 DCK DNAJA1 PDHA1 NPM1 SHMT1 GMDS CEMIP2 HNRNPAB RAB3A MDN1 SDAD1 GTPBP4 PYGL PRMT1 USP39 TACC1 MAPRE1 NAT10 EMC1 AHSA1 RAB3GAP1 UTP4 DDC TTLL12 MRPS7 MOGS OCIAD1 FGG KPNA6 TM9SF4 SGTA GAA ATP2A2 RRP12 TPM4 STRAP TOP1 SARDH GFPT1 DDX27 HP1BP3 CLCC1 QARS1 NIPSNAP1 EHBP1 GOT2 ACADM ALDH1A1 HSPA4 SLC25A1 MTCH2 WDR3 AGT COL14A1 SHMT2 TMED4 PABPC1 HMGCL GNAS SLC7A5 ECI1 SEC31A BUB1B CAMK2D FAM151A UBA5 RPL7L1 ARRB1 TUBB8 SRSF2 ARFGEF2 PUM3 CHORDC1 ALKBH5 NSDHL RBBP4 SEC24C BCAM AS3MT COL18A1 RNF40 LUC7L3 MORF4L1 AK1 APOA1 SLC25A20 ANXA4 GANAB GLUL PRMT5 NOP58 HNRNPC RPL3 PAWR MSI2 IPO7 FN1 LIPC TBL3 GPC3 USP5 C3 GALNT2 TBCD FBL ACY1 BCS1L PHGDH HSD17B2 MTAP PNO1 CYP27A1 SPIN1 CHKA USP24 POLR1C DHCR24 ETFB TMOD3 UBXN4 PIGT SYNCRIP GSTO1 OSBP SELENBP1 H2AC20 FLAD1 SLC1A5 SNW1 DPP4 NUDT5 CAPN1 BDH2 MVK EIF2S1 EDC4 SULT1A1 SERBP1 AUP1 JMJD6 GLUD1 SMPD4 EIF3J EEF1A1 FLII EPB41L2 BKGD DOHH RDH11 CHPT1 SCGN FGA RNPEP PDIA5 PCK2 HNRNPA3 DNAJC16 NCKAP1 FNDC3B RPL8
Column: 41467_2025_62934_MOESM4_ESM.xlsx-Supplementary_Data_2-Unnamed_1

Genes (191): BID EEA1 RBM12 AGPS ELMOD2 XPNPEP1 FKBP3 NDUFS2 AHCYL1 RPL4 LRPPRC SORT1 SMARCA5 PDS5B PSMB2 NUBP2 SRSF10 GMPPA NAGK B4GALT1 BSCL2 UGP2 TBC1D15 EEFSEC PRPSAP2 MCM5 ATP6AP1 EIF2B3 PAK4 TXNRD1 NPC1 PELP1 PSMA3 UBA1 GBA1 HMGB2 KHDRBS1 CTCF SSU72 SPATS2L CARM1 UCHL3 CENPV CCDC51 PPP6C MBD3 NUP88 SUPT16H FUS MTHFD1 PYM1 PYCR3 U2SURP RAB5C PROX1 SYMPK EIF3M ARHGAP5 MAP2K6 ADD3 WDR1 PMM2 SMU1 ENPP1 CUL3 RCOR1 PGLS C11orf58 SDCBP CRELD2 TMTC3 RB1 CAD KRT18 OGFOD2 CLIC1 SMC2 RHPN2 CCNDBP1 EXOSC10 SEC63 ACTR6 GET3 SEL1L HNRNPA1 LEO1 NDUFV2 EIF5 YME1L1 DDB1 TECR MT-ND1 CAST ACTN1 KIF4A EIF3F POLD2 CPSF1 ARIH1 WRN SNX2 PAK2 LRSAM1 TRNT1 PLIN2 PCID2 ARHGEF2 TAOK3 MATR3 KLC2 GM2A AGMAT MRPL45 LARP7 WBP11 MCCC1 ADAR DTYMK PPP4R3A FAM50A RALGAPA2 PRPSAP1 NAA50 RAP2C PFKM CYFIP1 RFC1 BTF3 RBM25 HIP1R UBE3C SCLY ABHD12 CCT3 SNAP23 TOR1AIP2 IST1 THUMPD3 AP2M1 DCPS CAPNS1 PPAT CLPTM1 GFM2 RPL17 TFG SPTBN1 BROX EIF2A USP8 SMARCC2 GIT1 TJP1 ARID1A NSUN6 TTC1 PLEKHO2 RDH13 SAFB MVD XAB2 IMPA1 MAGT1 NECAP2 UQCRC2 SIRAL1 PPFIA1 PEF1 SRSF11 CDK1 HNRNPM LMCD1 STAG2 LMNA DDX20 UBE2C CHMP2B CPSF2 SART3 RAB4A IRGQ CHLSN POLR2C LSM14B KRT8 MTX1 RPS8 HNRNPH3 IDE PITRM1 HECTD3
Column: 41467_2025_62934_MOESM4_ESM.xlsx-Supplementary_Data_2-Unnamed_2

Genes (350): MCM2 CTH CMPK1 HNRNPD TPI1 EPPK1 B4GAT1 TOP2A GNS STX7 PSPC1 NUP210 YBX3 PSMA1 ECHS1 MAPRE2 PPP3CA PEG10 PIP4K2A PYGB LAMC1 GLA NDUFV1 BLVRB CYB5R1 SOAT1 RARS1 CBS PRKCI PDXDC1 SUPT6H METAP2 MTMR14 HGD CHMP4B DCPH1 CHAMP1 LGMN GNPAT RCC1 TXLNA ANP32A PRKACA PUS1 MCM4 CPNE3 POLD1 IFI30 UCK2 DSG2 CUL4A CLIC4 SEPTIN9 DNM1L TUBB3 FADS2 PKM LUC7L2 TK1 TXNDC5 DDX39B HSPA2 OAT SERPINI1 HDLBP UNC45A DDRGK1 SMARCB1 ZYX STX5 DUSP9 UTP14A PSMA4 DDX54 ITGAV SEC23B ERO1A DDX6 GAS2L3 RAN RRM1 CORO1A WDR6 EIF2B4 CORO1C YTHDF3 ECPAS TMEM214 TFCP2 MORC2 GDI1 SERPINH1 ANP32B DEK HDGF PSMB3 PTPRF GGCX LTA4H TUBB6 PALM2AKAP2 CLPX NQO1 GPD1L GAMT NAPA F11R CNOT1 MLEC STAT3 TMEM38B MAP2K1 RPRD2 RAD23B CPM CADM1 DNAJC1 HEXIM1 TERF2IP BHMT HUWE1 MICAL3 MRPS34 CHERP NCAPD2 FBXO7 SORBS1 GCLC STX12 POR PDPR SFPQ HEATR5A HNRNPU HSPA5 NXF1 ACSL3 POLDIP3 CYB5R3 GALM GTF2I TP53 DDX47 LAP3 LARP1 ARFIP1 HNRNPF HSPB1 LPGAT1 PTPN1 PATL1 RNF114 EHD4 CERS2 G6PD APEH DNM2 TMPO SMARCC1 DHX40 ELP3 SHOC2 SERPINB9 ZNG1E PSMB4 PCNA SMARCA4 TRIM71 PPP6R2 NAA25 GLDC CDCA2 UNG STAU1 BIN1 ATP1B3 MRPL39 MIA3 KIF2C SCFD1 QRICH1 KEAP1 TRIP6 COQ8A LANCL1 IGF2BP1 ALAD PSMD7 IDH3A GNAI2 FLYWCH2 ABCE1 SMARCA1 ELOVL5 ALDOA CUL1 HNRNPA0 SIRT2 PPP5C EIF4A2 PPM1G HCFC1 ATP6V1C1 PIP4K2C SLC39A14 SCYL2 VTA1 EIF4B SLC25A4 OSTF1 NXN GYS1 MTARC1 DHX38 RPRD1B DDX42 MACF1 SAMHD1 SND1 PC SCPEP1 QKI PAH TGM2 VASN PI4K2A NCEH1 KIF21A NUCLEOLIN IRF2BP2 CPT1A UBAP2 DDX18 AAMP KIF11 RCC2 JPT2 RSU1 TKT TRAFD1 IDH3B BTAF1 HNF1A HADH CD276 EFL1 GRB2 LRWD1 STAT1 MYO1E MCM6 PSMC6 STK4 MYO6 ATXN2L RECQL NUSAP1 ABCB1 RAB11FIP1 GOT1 GOLGB1 YTHDF2 AKAP1 CCS PNP PLTP PSMD13 PPP4R1 DCXR TARS1 HAT1 ZCCHC3 ALYREF OSBPL8 TARS2 ATP6V0A1 SMARCE1 ARFGAP2 EPB41L5 HSPA1B PLA2G15 CRYM UPF1 HNRNPH1 HEXB IDI1 MTA2 PSAT1 NANS GBF1 SMTN GCLM COBLL1 CNN3 CHMP1B XPOT RP2 ITIH2 FSCN1 PI4KA TWF2 ATP6V1E1 DARS1 PREPL USP7 FDPS OSBPL9 CDC37 PDLIM5 STOM RETSAT ATP6V1B2 ATP1A1 FDXR DNAJB1 ACSS3 NAT1 CNOT3 ATP6V1D GSN VPS26A SPR IGF2BP2 VCL BAIAP2 GCAT SLC16A3 CAP1 WDR43 HDAC1 FUBP1 APOB ARID3A HSDL1 CAPRIN1 PSMD11 GLYR1 UBE4A ASAH1 ECE1 MAP2K3 RPS6KA1 NUP93 RAVER1 AP2A1 PCMT1 ATP6V1A PGRMC1 LAMB1 ALDH4A1
Column: 41467_2025_62934_MOESM4_ESM.xlsx-Supplementary_Data_2-Unnamed_3

Genes (69): PHYH EPHA2 NOP2 EIF6 RPAP1 DDX49 ACADVL NUBPL KIAA2013 EIF3A PIGU KIF5B CRNKL1 FARSB RFC4 DDX3X AKR1B1 ALDH2 AHNAK SEC23A NES GNB2 AFG3L2 TPT1 HNRNPUL1 ASNS ACLY SUPT5H RPL10 ACSL4 TSR1 USO1 CAT DHX15 TERF2 HSDL2 CTSB TRIM28 CDS2 CHMP5 TPP2 PDCD4 CTNNB1 SQSTM1 CHMP1A MAT2A MYH10 AAAS BCL2L1 RUVBL1 ASGR1 NPEPPS EBNA1BP2 SERPINB1 TPP1 NOP56 ALDH9A1 RBM14 MAPK1 IDH1 EWSR1 NSUN5 AK6 TOM1 AMBP PLOD2 BCAT1 LSS GOLM2
Column: 41467_2025_62934_MOESM4_ESM.xlsx-Supplementary_Data_2-Unnamed_4

Genes (63): RPL7A MDH1 EEF2 NOB1 TPX2 ICAM1 HARS1 EHHADH PABPN1 TES PES1 ECH1 GLG1 BYSL ACBD3 CBR1 SRM GALE SKP2 APOE RANBP6 NOL6 NIFK GMPPB MOV10 CROT COPS4 HSD17B4 HDAC2 PDCD11 SRPRB RRS1 PLOD1 NDUFS3 FKBP4 RSL1D1 AURKB VIL1 MASTL DPYSL2 P4HA1 EMC3 PDIA3 MAP1S TRMT6 GSPT1 NSA2 RPSA AAGAB BOP1 EIF3E RPAP3 ANXA2 SSB MSMO1 LRP1 CHMP3 MRPL28 CLINT1 ARMC6 PSMD8 TST PGM1
Column: 41467_2025_62934_MOESM4_ESM.xlsx-Supplementary_Data_2-Unnamed_5

Genes (186): DDX5 ASL USP10 NDRG1 PSMC5 JUP CA2 UBE2E2 PSMC1 DLD GSTM2 TF BSG UBAP2L KPNA2 SBNO1 PRPF19 CSDE1 PSMD1 TRIP12 CLUH STAT2 GLS TFRC NOSIP KHSRP KDM2A PECAM1 EGFR TBC1D5 P4HB ACO1 ANXA5 LARP4B DNAJC7 DKC1 HIBADH FLNB DDX52 LPCAT3 ACAT1 PGD BPNT1 PQBP1 EMG1 MCM3 IMPDH2 HADHB ANLN RPL14 ACADSB TMA16 H1-10 GIGYF2 DDX21 NAP1L1 GCDH EZR RRM2 ALDH6A1 HNMT CCT4 DDX17 TJP2 TCAF1 SPTLC3 PBXIP1 NUFIP2 IGF2BP3 ACOT7 HNF4A BZW2 APEX1 CPNE1 LARP4 PABPC4 AK4 MYBBP1A PSMD2 GART ACIN1 PSME1 AFP HEATR1 RPF2 VAT1 GNL2 MYH9 RPL10A ARID3B LIG3 GNL3 NACA SBDS AKR1A1 SERPIND1 SLC3A2 EIF4A3 EIF3C XRN2 CALR NUP155 PSMC2 MCM7 PLIN3 CKAP4 ADRM1 NIT1 PSME3 RPL5 MRTO4 HNRNPA2B1 HSPH1 FH RPS4X DIS3 DNMT1 DBN1 IPO4 ACAT2 TKFC CCT2 TYMS LMNB1 RACK1 A1CF RANBP1 PLD3 H1-0 NEU1 PSAP CYP51A1 MMUT CKAP5 EHD1 HSP90B1 ADSS2 PRKAR1A CCT7 ABAT UBE2S SFN ALDH7A1 EPHX1 ACSF2 GCA DLST FASN NHERF1 CSNK2A1 CPSF7 CTNNA1 PSMC4 COIL LMO7 NUP50 SNTB1 CDH1 HSPA8 ASPH CCDC86 GSTM3 OGDH RMND1 CTBP1 G3BP1 LIMA1 EIF4G2 DYNC1H1 ALDH18A1 BRIX1 MTHFD1L IQGAP1 PUF60 PLEC EIF3B PCYOX1 ATIC STXBP1 RPS6KA3 COL2A1 FDFT1 DRG2 CLU HADHA ALDOC
Column: 41467_2025_62934_MOESM4_ESM.xlsx-Supplementary_Data_2-Unnamed_6

Genes (159): GTF2B SMTN AGPS ATP6V1D BLVRB FLNB DCPH1 STAT1 TUBB3 ACTR3 AGK ABHD12 AS3MT ATG2A ATP6V1E1 ARID3A ATP6V0D1 ATL3 ACADSB ACLY ANLN ABAT APMAP ARID3B AKR1A1 STK4 ARMC6 AKR1B1 DNAJC1 CALR EIF4A3 HSPA5 BAIAP2 ALB BCAM ADD3 ANXA4 BCS1L BROX STAT3 STAU1 AMBP BHMT ALDH2 SUPT6H ACY1 ALDH6A1 ARFIP1 ALDH9A1 B4GALT1 ALDOA BCL2L1 ACTR1A ACO1 NDUFV1 IQGAP1 EPPK1 ACADVL AADAC BRAT1 ALDH1A1 BSG ALDH4A1 ASAH1 ADSS2 ALDOC ABCB1 AP2M1 FTH1 ACBD3 ARHGAP1 ASNS APOB ACSL4 ARIH1 BTAF1 AKR7A2 B4GAT1 ACAT2 DNAJB1 ARFGAP2 ALDH7A1 DNM1L AIP ATP6V1B2 TACC3 APOA1 ACSF2 ALDH3A2 AFDN ARG2 HDAC2 ARRB1 KPNA2 BIN1 AGMAT ATP6V0A1 ANXA11 CDCA2 BPNT1 AP1G1 ARHGAP5 ATIC IDH3B AAMP BDH2 AGT PEG10 CKAP5 ACTR6 ASL BSCL2 NXF1 ATP6V1A ACOX1 ADAM10 TPI1 AAGAB UBE2S MAP1S ANXA5 ACSS3 AK6 ATP6V1C1 CLU CPT1A ATP1B1 ATP6AP1 ARL3 ACOT7 STOM ASGR1 AFP AHSA1 ATP1B3 ABCB6 AHCYL1 LIMA1 KIF11 MNAT1 TKT BCAT1 UNC45A AARS1 AK1 APOE FSCN1 IMPDH2 TPX2 BID ACAA2 ABCE1 ALAD MYO1E APEH ALKBH5 A1CF PBXIP1 POR
Column: 41467_2025_62934_MOESM19_ESM.xlsx-Supplementary_Data_17-Unnamed_1

Genes (113): UNG TST HSPB1 TXNDC5 VPS13A VPS35 VCP DDX52 VPS26A G3BP1 TJP2 PSMC4 UBE4A APEX1 VAT1 WDR6 UBE3C HGD USP5 AATF HNRNPA0 HCFC1 VAMP3 VASN KRR1 PDCD11 RSL1D1 VIL1 CSDE1 UTP4 UCHL3 TTC1 UBAP2L UBA2 SMARCA4 TWF2 UCHL1 UCHL5 AKAP1 TMPO ZCCHC3 DAZAP1 ZYX CLPX HNRNPF VASP YARS1 TSPAN8 UBE2C UBXN6 XPOT TPP1 YTHDF3 ATXN2L UBXN4 TUT1 YBX3 TYMS CCT4 RRM1 TRNT1 VPS16 TPT1 TTLL12 DDX6 XPO5 VBP1 TSG101 HSPH1 RAVER1 UBR3 RANBP1 XYLB VCL UBA5 IRF2BP2 YTHDF2 WDR1 AHCTF1 XPO7 UMPS PUF60 UCK2 TRMT6 SERPINH1 USP24 UBQLN4 LAMB1 TUBB6 RAN EMG1 SLC39A14 MCM7 SMARCB1 USP8 ALDH18A1 VMP1 DDX18 UBE2E2 TXNRD1 XPNPEP1 CCDC86 VTA1 WRN ANP32B GTF2I TPP2 TRMT2A DNMT1 TXNL1 EIF4G2 CNOT1 EGFR
Column: 41467_2025_62934_MOESM20_ESM.xlsx-Supplementary_Data_18-Unnamed_1

Paper: PMC12378214
